Paper: PMC8157440
Source: Rummagene, which extracts columns of genes from supplementary tables. Genes are given as human symbols even where the study used another organism, and not in the table's order.

Column: 12885_2021_Article_8378.nxml--Corgene
Caption: CDC20, CCNB1, PLK1, CCNA2, AURKB, CCNB2, BUB1B, MAD2L1 and BUB1 (S1 Fig and Table **6**)  The top 10 Hub genes in PPI NetworkCDK1CDC20CCNB1PLK1CCNA2AURKBCCNB2BUB1BMAD2L1BUB1
Genes (20): ADGRF5 BUB1 C16orf89 C1orf116 CACNA2D2 CDCA5 CDCA8 CENPA CENPW CRY2 CYP4B1 HJURP KIF2C NAPSA NCAPH NR3C2 RAD51 SELENBP1 SNED1 TTK

Column: 12885_2021_Article_8378.nxml--Name
Caption: CDC20, CCNB1, PLK1, CCNA2, AURKB, CCNB2, BUB1B, MAD2L1 and BUB1 (S1 Fig and Table **6**)  The top 10 Hub genes in PPI NetworkCDK1CDC20CCNB1PLK1CCNA2AURKBCCNB2BUB1BMAD2L1BUB1
Genes (10): AURKB BUB1 BUB1B CCNA2 CCNB1 CCNB2 CDC20 CDK1 MAD2L1 PLK1

Column: 12885_2021_8378_MOESM1_ESM.docx-0-Corgene
Caption: We screened **1**  Additional file 1: Table S1. Co-expressed gene of MTFR2
Genes (375): ABRACL ACAT2 ACTL6A ALYREF ANAPC7 ANLN ARHGAP11A ARHGEF39 ARL6IP6 ASF1B ASPM ATAD2 AUNIP AURKA AURKB BIRC5 BLM BOLA3 BORA BRCA1 BRIP1 BRIX1 BUB1 BUB1B BUB3 C18orf54 C4orf46 C5orf34 CCDC34 CCDC59 CCNA2 CCNB1 CCNB2 CCNE1 CCNE2 CCNF CCT4 CCT5 CDC20 CDC25A CDC25C CDC45 CDC6 CDC7 CDCA2 CDCA3 CDCA4 CDCA5 CDCA8 CDK1 CDK2 CDKN3 CDT1 CENPA CENPE CENPF CENPH CENPI CENPK CENPL CENPM CENPN CENPO CENPQ CENPU CENPW CEP55 CGAS CHAF1A CHAF1B CHCHD3 CHEK1 CHEK2 CIP2A CKAP2 CKAP2L CKS1B CKS2 CLSPN CMSS1 CNOT9 COQ3 CPSF3 CSE1L CTPS1 CTSV CYCS DBF4 DBF4B DCUN1D5 DDIAS DDX39A DENR DEPDC1 DEPDC1B DIAPH3 DKC1 DLGAP5 DNA2 DNAJC9 DNMT3B DONSON DSCC1 DSN1 DTL DTYMK E2F1 E2F2 E2F7 E2F8 ECE2 ECT2 EFTUD2 EIF2S2 EIF4A3 EIF4EBP1 EME1 ERCC6L ESCO2 ESPL1 EXO1 EXOSC2 EZH2 FAAP24 FAM111B FANCA FANCD2 FANCG FANCI FARSB FASTKD4 FBXO45 FBXO5 FEN1 FIRRM FOXM1 FUCA2 GAS2L3 GGH GINS1 GINS2 GINS3 GINS4 GMNN GMPS GTSE1 H2AX H2AZ1 HASPIN HAT1 HBS1L HDAC2 HELLS HILPDA HJURP HMGA1 HMGB2 HMMR HPRT1 HROB HSPD1 HSPE1 HYLS1 IGF2BP3 INCENP IQGAP3 KIF11 KIF14 KIF15 KIF18A KIF18B KIF20A KIF20B KIF22 KIF23 KIF2C KIF4A KIFC1 KNL1 KNSTRN KNTC1 KPNA2 LIN9 LMNB1 LMNB2 LRR1 LRRC42 LSM12 LSM5 LTV1 LYAR MAD2L1 MASTL MCM10 MCM2 MCM3 MCM4 MCM5 MCM6 MCM7 MCM8 MELK MEST METTL5 MIS18A MIX23 MKI67 MND1 MRPL11 MRPL3 MRPL37 MRPL47 MSH2 MTBP MTHFD1L MTHFD2 MYBL2 MZT1 NCAPD2 NCAPD3 NCAPG NCAPG2 NCAPH NDC1 NDC80 NEIL3 NEK2 NEMP1 NUDT1 NUF2 NUP205 NUP37 NUP85 NUSAP1 OIP5 OLA1 ORC1 ORC6 PA2G4 PACC1 PAICS PARPBP PBK PCLAF PCMT1 PCNA PDCD5 PDSS1 PFDN4 PFN2 PGAM5 PIF1 PIMREG PKMYT1 PLK1 PLK4 PNO1 PNPT1 POC1A POLA2 POLE POLE2 POLQ PPM1G PRC1 PRIM1 PRIM2 PRR11 PRTFDC1 PSAT1 PSMB1 PSMC3IP PSMC4 PSMD11 PSMD14 PSRC1 PTTG1 RACGAP1 RAD51 RAD51AP1 RAD54B RAD54L RAN RANBP1 RBL1 RECQL4 REXO5 RFC2 RFC3 RFC4 RFC5 RMI2 RNASEH2A RPF2 RPL39L RRM1 RRM2 RUVBL1 SACK1D SAPCD2 SASS6 SGO1 SGO2 SHCBP1 SKA1 SKA3 SKP2 SLC2A1 SMC2 SNRPA1 SNRPD1 SNRPF SNRPG SPAG5 SPC24 SPC25 SPDL1 SRSF9 SSBP1 STIL STMN1 SUV39H1 SUV39H2 TACC3 TARS1 TBC1D31 TBP TCF19 TCP1 TDG TEDC2 TESMIN TEX30 TICRR TIMCC TIMELESS TIMM8A TIPIN TK1 TMEM106C TMPO TOMM40 TOMM5 TOP2A TOPBP1 TPRKB TPX2 TRAIP TRIP13 TROAP TTK TUBA1B TUBA1C TUBB TUBG1 TYMS UBA2 UBE2C UBE2S UBE2T UHRF1 UNG UTP18 UTP6 VRK1 VTA1 WDHD1 WDR53 WDR62 WDR76 XRCC2 ZC3HC1 ZNF367 ZWILCH ZWINT

Column: 12885_2021_8378_MOESM1_ESM.docx-0-Corgene_1
Caption: We screened **1**  Additional file 1: Table S1. Co-expressed gene of MTFR2
Genes (374): ABCE1 ABCF2 ACLY ACOT7 ACTR3 ACTR6 ADA ADSL AGMAT AIMP2 AKIRIN2 ALKBH2 ANAPC5 AP2S1 APOBEC3B APOO ARL6IP1 ARPC1A ASNS ATAD5 ATIC ATP1B3 ATP5F1B ATP5MC3 B3GNT5 BARD1 BCCIP BCL2L12 BOLA2-SMG1P6 BRCA2 BRI3BP BYSL C12orf43 C17orf58 C19orf47 C6orf120 C9orf40 CACYBP CALU CBX3 CCDC167 CCDC43 CCDC77 CCDC86 CCT3 CCT6A CCT7 CCT8 CDC123 CDK8 CEBPG CEP57L1 CHAC2 CHTF18 CMAS CMC2 COA7 COCH COPS6 CPSF4 CSTF2 CSTF3 CUL2 CYREN DARS1 DCAF13 DCLRE1B DDX18 DDX52 DDX55 DEK DGUOK DHFR DHX37 DIABLO DNAJB11 DNAJC2 DNTTIP2 DPM1 DUS4L DUSP14 DYNLL1 E2F3 E2F6 EBNA1BP2 EED EEF1E1 EIF2B1 EIF2S1 EIF5A EIPR1 EMC9 ENOPH1 EPOP ERH EXOSC3 EXOSC9 FAM133A FAM162A FBL FIGNL1 FKBP4 GAPDH GART GEMIN2 GEN1 GLA GNG4 GNPNAT1 GOLT1B GPI GPN1 GPN3 GSS GTF2E1 GTF2H3 GTF3C3 GTF3C6 GTPBP4 HAUS1 HAUS6 HAUS8 HEBP2 HLTF HMBS HNRNPC HNRNPL HPDL HSPA14 IFRD1 ILF2 IMMT INTS13 ITGB1BP1 KATNA1 KCMF1 KIF24 KIF3C KNOP1 KPNA4 KPNB1 LIG1 LRRC59 LSG1 MAD2L2 MAGEA3 MAGOH MAGOHB MAIP1 MAP6D1 MAPRE1 MDH1 MED27 MIMS1 MMD MMP12 MMS22L MRGBP MRPL13 MRPL15 MRPL18 MRPL21 MRPL52 MRPS10 MRPS22 MRPS35 MRTO4 MSANTD3 MSH6 MTCH2 MTERF3 MTHFD1 MTIF2 MTRF1L MYBL1 MYO19 NAA50 NABP2 NASP NDUFA12 NDUFA9 NDUFAF4 NIF3L1 NIFK NKIRAS2 NMD3 NME1 NOL10 NOL11 NOP2 NOP56 NOP58 NRAS NRM NSD2 NUDCD1 NUP107 NUP155 NUP43 NUP93 NUS1 OPA1 ORC5 PAK1IP1 PARL PARP2 PATL1 PCGF6 PDAP1 PDCD10 PDCD2 PDRG1 PFKFB4 PFKP PGAM1 PGP PHF19 PLOD2 POFUT1 POLD1 POLD3 POLE3 POLR1G POLR2H POLR3G POMP POP1 POP7 POPDC3 PPAT PPIF PPIH PPIL1 PPP1CC PREB PRMT1 PRPF19 PRPF4 PSMA4 PSMA5 PSMA7 PSMB2 PSMB3 PSMB5 PSMB7 PSMC2 PSMD1 PSMD12 PSMD2 PSMD3 PSME3 PSMG1 PSPH PTGES3 PUS1 PUS7 PWP1 R3HDM1 RAB10 RAB5IF RAD51C RAE1 RALA RBM17 RBM28 RCC1 RFWD3 RHEBL1 RHNO1 RIOK1 RIPK2 RMI1 RNASEH1 RNF34 RNFT2 RPA3 RPAP3 RPP30 RPP40 RSRC1 RTCA RTN4IP1 SAAL1 SAE1 SCML2 SCNM1 SELENOI SEM1 SENP1 SEPHS1 SF3B6 SHMT2 SKA2 SLBP SLC25A13 SLC7A5 SMC4 SMPD4 SMS SNF8 SNRPB SNRPC SPATS2 SPINDOC SRSF2 SSB SSRP1 SSX2IP STC2 STIP1 STMP1 STOML2 STRAP SUZ12 TACO1 TAF5 TAF6 TBC1D7 TBPL1 TEAD4 TEDC1 TFDP1 TFG TFRC THOP1 TIMM23 TIMM50 TMEM185B TMEM237 TMEM38B TMEM69 TOMM70 TONSL TPI1 TPM3 TRIB3 TRIM59 TRMT10C TSN TTF2 TTL TWF1 UBE2F UBE2N UCHL3 UCK2 UFD1 UMPS USP14 USP39 UTP11 VBP1 VDAC3 VPS33A VRK2 WASF1 WBP11 WDR12 WDR43 WDR75 WTAP XPO1 XPO5 XPOT YARS2 YBX1 YBX2 YEATS4 YKT6 YWHAG YWHAQ ZC3H15 ZNF639 ZUP1

Column: 12885_2021_8378_MOESM1_ESM.docx-0-Corgene_2
Caption: We screened **1**  Additional file 1: Table S1. Co-expressed gene of MTFR2
Genes (372): A2M ABCA3 ABCA8 ABCC6 ABO ACP1 ACSL5 ADAMTS8 ADAMTSL2 ADAMTSL3 ADGRD1 ADGRF5 ADH1B AFF3 AHCYL2 AK1 AKAP13 ALDH2 ALG3 ALOX15B ALPL AMIGO1 AOC3 AQP3 AQP4 ARHGAP24 ARHGAP44 ARHGEF17 ATOH8 ATP13A4 ATP1A1 ATP8A1 B3GNT8 BMAL2 BORCS7 BTBD9 BTD BTG2 BTNL9 BUD31 C16orf89 C1QTNF7 C1orf116 C3 C4BPA C7 C9orf152 CACNA2D2 CALCOCO1 CAPN8 CAT CAVIN2 CBX1 CBX7 CCT2 CD1C CD1E CD207 CD302 CD55 CD81 CDK4 CDKL2 CELF2 CEP112 CEP78 CES2 CFAP221 CGNL1 CHIA CIRBP CISH CLPB COPS3 COX7A2 CPAMD8 CPQ CREBRF CRY2 CST3 CST5 CTDSPL CTSE CTSH CTSO CX3CR1 CYBRD1 CYFIP2 CYP4B1 CYP4V2 DAAM2 DAPK2 DCK DELE1 DISP1 DLC1 DNMT1 DOK4 DPH2 DPYSL2 DRG1 DUOX1 DUOXA1 EDA2R EDNRB EFCAB14 EFCC1 EIF3B ELN ELOC ELOVL4 EMCN EMP2 ENTPD3 ENTREP1 EPDR1 EPHA4 EPHX2 ERAL1 ERO1A ESYT3 EVA1C FBLN5 FBXW4 FCER1A FCGBP FCHO2 FLRT3 FMO5 FOLR1 FOXA2 FRY FYCO1 G2E3 GANC GATC GCLC GEMIN7 GFRA1 GGTLC1 GKN2 GLRX3 GLRX5 GNG7 GPD1L GPRC5C GTF2IRD2B HAUS2 HDDC2 HDGF HLF HMCES HMGXB4 HNF1B HOPX HSD17B4 HSD17B6 IGF2BP1 IGIP IL33 IL6R IL6ST INMT IRX3 IRX5 ITGA8 ITGA9 ITIH5 IVD KCNQ1 KHDRBS1 KIAA0319L KLF15 KLF2 LIMD1 LMF1 LMO3 LRPPRC LRRK2 LTBP2 MACROD2 MAGEA6 MALL MAMDC2 MAOA MARF1 MAST4 MECOM MEGF6 METTL2A MFAP4 MFSD2A MGLL MGME1 MGP MLPH MR1 MRPL48 MRPL51 MRPL9 MRPS12 MRPS16 MTA2 MTARC2 MTURN MUC1 MYH11 MYL6B NAPSA NDNF NEDD1 NEDD9 NELFE NFIX NICN1 NIPAL3 NKX2-1 NOCT NOD1 NPC2 NR3C2 NUDT15 NUP62 PAM PARM1 PBXIP1 PDCD2L PDCL3 PDZD2 PEBP4 PFDN2 PGC PHACTR1 PHB1 PHKB PIGR PIK3IP1 PLA2G10 PLA2G1B PLA2G4F PLAC9 PLLP PLXNA2 PNMA2 PPIA PPP4C PRDM16 PRPF40A PTPN13 PTPRE PTPRU PXMP4 PYROXD2 QRSL1 RAB27A RAD21 RAI2 RAP1GAP RASSF5 RBMS3 RBPMS RCC2 RCCD1 RCOR2 REEP5 REPS1 REPS2 RFTN1 RHOBTB2 RINT1 RLIG1 RMDN2 RNASE1 RNF145 RNF7 ROBO2 ROS1 RPE RPS6KA2 RRP36 RUVBL2 SCGB3A1 SCGB3A2 SCN4B SCN7A SCNN1B SCTR SECISBP2L SELENBP1 SEPTIN4 SET SFTA2 SFTPA1 SFTPA2 SFTPB SFTPD SGMS2 SHE SHH SHROOM4 SIAE SIRT3 SLC22A3 SLC22A31 SLC25A19 SLC26A9 SLC27A1 SLC34A2 SLC41A1 SLC44A4 SLC46A2 SLC5A6 SLIRP SMAD6 SMARCA2 SMNDC1 SNED1 SNRNP40 SNRPD2 SNX25 SNX30 SORCS2 SPARCL1 SPATA18 SPINK5 SPRY4 SRM SRSF12 ST3GAL5 ST6GALNAC6 STING1 SUMO2 SUSD2 SYNE1 TAPT1 TBX4 TCF21 TEF TGFBR2 TK2 TLR5 TMEM125 TMEM163 TMEM243 TMPRSS2 TNS1 TNS2 TNXB TPPP TRMT6 TSPAN3 TTI1 TXNIP TXNRD1 UBL3 USP1 USP54 VAMP2 VEGFD VIPR1 VPS25 VPS29 VSIG2 VWA2 WSB2 WWP2 XPC ZBTB4 ZFAND2A ZNF540 ZP3 ZYG11A
